Paper: PMC4279388
Source: Rummagene, which extracts columns of genes from supplementary tables. Genes are given as human symbols even where the study used another organism, and not in the table's order.

Column: oncotarget-05-10486.nxml--Unnamed_3
Caption: down- regulated and assessed whether their expression could predict prognosis of NSCLC patients (Table **1A and B**)  Microarray was performed in ARRB1 depleted and nicotine stimulated A549 cellsNicotine induced and ARRB1 dependent genes from the microarray data were analyzed. We identified differentially regulated genes that were regulated by nicotine in a β-arrestin-1 dependent fashion and top 10 up/down regulated genes from the list were used for prognosis prediction. Assessment of the expression of these genes for smoking revealed that SCF (highlighted in red) strongly differentiated smokers from non-smokers implying an important role of this gene in lung carcinogenesis induced by smokingGene SymbolMAFGHRHDUSP7COL4A4NFASCPTENNGBZNF208NAT8SCF
Genes (10): COL4A4, DUSP7, GHRH, KITLG, MAF, NAT8, NFASC, NGB, PTEN, ZNF208
